Paper: PMC8847155
Gene lists read by software from the paper's tables and supplementary files (Rummagene). Names were converted to human gene symbols, whatever the organism studied; row order is not kept.

Column: ijgm-15-1413.nxml--Gene; ijgm-15-1413.nxml--Ensemble_ID
Caption: were identified as independent indicators associated with the prognosis of colon cancers (Figure 2; **Table 2**)  The Information of Five Prognostic Glycolysis Genes Associated with Overall Survival in Patients with Colon CancerENSG00000108515ENSG00000113739ENSG00000061656ENSG00000063660ENSG00000122884
Genes (5): P4HA1, GPC1, STC2, SPAG4, ENO3
